Gene lists read by software from the paper's tables and supplementary files (Rummagene). Names were converted to human gene symbols, whatever the organism studied; row order is not kept.

Genes (5): EXO1, FH, PLD5, RGS7, WDR64
Column: pone.0153794.s007.xlsx-dominant_model-Unnamed_4
Caption: S3 Fig and **S3 Table**  Association of body mass index with SNP variants in the RGS7-PLD5 interval in NIEHS-UFS (dominant genetic model).Only single nucleotide polymorphisms (SNPs) showing association at p ≤ 0.01 in any model, study group or in meta-analysis are listed; (MAF) minor allele frequency; (beta) regression coefficient; (SE) standard error; (p) two-sided p-value in race-stratified analysis and one-sided p-value in meta-analysis; (p-het) p-value for the test of heterogeneity. (blank) not estimated. EA (European Americans; n = 391); AA (African American; n = 525). RGS7 (regulator of G-protein signaling 7); FH (fumarate hydratase); WDR64 (WD repeat domain 64); EXO1 (exonuclease 1); PLD5 (Phospholipase D family, member 5).(XLSX)  Click here for additional data file

Paper: PMC4844098
